Paper: PMC10338234
Gene lists read by software from the paper's tables and supplementary files (Rummagene). Names were converted to human gene symbols, whatever the organism studied; row order is not kept.

Column: mmc1.pdf-3-Upstream_Regulator
Caption: response to pressure overload were altered by Wnt5a deletion in myocytes (Figure 4A and **Table S1**)  Document S1. Tables S1–S5
Genes (31): FHL2, MITF, LMO2, TEAD1, TRIM24, HAND1, TAL1, SRF, MYCN, DACH1, YAP1, TP53, IRF7, NEUROG1, HOXA10, SMAD3, MEF2C, TP63, USF2, ATF2, CEBPB, KLF11, MRTFB, MRTFA, CREBBP, LDB1, PLAG1, RB1, CREB1, EGR2, ELK1

Column: mmc1.pdf-4-Upstream
Caption: response to pressure overload were altered by Wnt5a deletion in myocytes (Figure 4A and **Table S1**)  Document S1. Tables S1–S5
Genes (23): GATA2, SMAD7, SRF, FOXO1, STAT3, JUN, NKX2-5, SMARCA4, FOXO4, STAT4, MEF2A, CREBBP, HTT, MEF2C, YAP1, TEAD1, TAF4, MRTFB, GATA4, MEF2D, NFKBIA, CTNNB1, MRTFA
